Source: Rummagene, which extracts columns of genes from supplementary tables. Genes are given as human symbols even where the study used another organism, and not in the table's order.

Genes (15): ACP3, AR, CHGA, GAPDH, HOXB13, KLK3, KRT5, KRT7, KRT8, PSCA, SOX2, SRRM4, SYP, TACSTD2, VIM
Column: NIHMS1631489-supplement-1.docx-1-Gene
Caption: The heterogeneity is also observed in the organoids derived from the TACSTD2low luminal cells (**Supplementary Fig. 1**)

Genes (11): AR, CHGA, GAPDH, KRT5, KRT7, KRT8, MYC, SOX2, SYP, TACSTD2, TP63
Column: NIHMS1631489-supplement-1.docx-2-Antigen
Caption: The heterogeneity is also observed in the organoids derived from the TACSTD2low luminal cells (**Supplementary Fig. 1**)

Paper: PMC7704645
